Paper: PMC11784827
Source: Rummagene, which extracts columns of genes from supplementary tables. Genes are given as human symbols even where the study used another organism, and not in the table's order.

Column: EAT-58-66.nxml-TABLE_1-Country
Genes (5): CFI, CTSC, UCK2, SLC4A1, DOLK
